Source: Rummagene, which extracts columns of genes from supplementary tables. Genes are given as human symbols even where the study used another organism, and not in the table's order.

Genes (5): DDX41, U2AF1, SF3B1, FIP1L1, SRSF1
Column: ijms-24-05966.nxml--Unnamed_1
Caption: In the next section, we describe R-loop regulators and related mechanisms in leukemia specifically (**Table 1**)  R-loop regulators and related mechanisms in leukemiaHOTTIPTET2, TET3HTLV-1DDX41SRSF1U2AF1SF3B1FIP1L1

Paper: PMC10052022
